Source: Rummagene, which extracts columns of genes from supplementary tables. Genes are given as human symbols even where the study used another organism, and not in the table's order.

Genes (15): AURKB, CCNA2, CDC20, CENPA, CENPN, HMMR, KIF23, NDC80, NUSAP1, PRC1, PRR11, SKA3, TROAP, UBE2T, ZWINT
Column: jcav16p1694.nxml-Table_1-Neighbor

Paper: PMC11843241
